Paper: PMC8956592 (part 2 of 2)
Source: Rummagene, which extracts columns of genes from supplementary tables. Genes are given as human symbols even where the study used another organism, and not in the table's order.

Column: 41525_2022_290_MOESM2_ESM.xlsx-All_data-Unnamed_24
Caption: were associated with schizophrenia by analysis of common, rare, and gene expression variation (Fig. **1**)  Supplementary Data 1
Genes (366): ABLIM1, ACP6, ACTR1A, ADD2, ADIPOR2, AIFM3, AK9, AKAP11, AKAP6, AKAP9, AKT3, ANKK1, APBB3, ARL3, ARPC3, AS3MT, ATP1B1, ATP2A2, ATP5MJ, ATP5MK, ATP9A, ATPAF2, ATXN2L, ATXN7, BAG4, BCL11B, BDH1, BDH2, BOLL, BORCS7, BRINP2, CA8, CACNA1C, CACNA1E, CACNA2D1, CACNB2, CACNB4, CALN1, CAMK2A, CCT7, CDC45, CDIP1, CDIPT, CENPM, CENPT, CEP170, CEP19, CHADL, CHRNA3, CIART, CKB, CLDN5, CLP1, CLTCL1, CLU, CNKSR2, CNNM2, CNOT1, COA8, COP1, CPEB1, CRIPT, CSDC2, CTH, CTNND2, CTRL, CUBN, CXXC5, CYP17A1, CYP26B1, CYP2D6, DCLK3, DDX28, DGCR8, DHX35, DLGAP2, DMP1, DNAJA3, DNAJC19, DND1, DPH1, DPP4, DRC3, DUS2, EDC4, EFHD1, EHHADH, ELAPOR2, ENKD1, ERCC4, ERCC8, ERGIC3, ESR1, ESRP2, ESS2, EYS, F2R, FAM53C, FAN1, FANCL, FBXL15, FCER1A, FGFR2, FOXN2, FOXO3, FRY, FTCDNL1, FURIN, GABBR2, GAPDH, GDPD3, GID4, GLDN, GLUD1, GLYCTK, GNB1L, GNL3, GRIA1, GRIA4, GRIK1, GRIN1, GRIN2A, GRIN2B, GRM3, GRM8, GSC2, GSDME, HAPLN4, HCN1, HECTD4, HIRA, HPF1, HSPA8, HSPA9, HSPD1, HYAL3, HYKK, INA, INO80E, ITIH1, ITIH4, JARID2, KCNA1, KCNG2, KCTD13, KDM3B, KDM4A, KIAA1549L, KLC1, KLF13, KMT2E, L1CAM, LIN28B, LIN7C, LPAR2, LRP1, LRRIQ3, LRRK2, LSM1, MADD, MAN2A1, MAN2A2, MAPK1, MAPK3, MAPT, MARK3, MATN1, MAU2, MAZ, MCHR1, MDP1, MED15, MED19, MELTF, MLH1, MMP16, MPDZ, MPHOSPH9, MRAP2, MRPL40, MRPS21, MSANTD2, MYO15A, MYO1A, MYO5A, NAB2, NBEA, NBPF11, NCAN, NCBP2, NCK1, NDRG4, NDUFA13, NDUFA6, NDUFAF2, NFATC2IP, NFATC3, NIPAL3, NISCH, NLRC5, NMNAT2, NMRAL1, NMUR2, NOSIP, NRBF2, NRROS, NRXN1, NRXN3, NSD3, NSUN6, NT5C2, NUTF2, NXPH4, OTUD7A, OTUD7B, P2RX6, PAGR1, PAK5, PALS2, PBRM1, PCDHA10, PCDHA13, PCDHA5, PCDHA7, PCGF6, PCYT1A, PDGFRA, PDS5B, PHC2, PHETA2, PHF21A, PIAS2, PIGZ, PJA1, PLA2G15, PLEKHO1, PODXL, PPM1E, PPP1R13B, PPP1R16B, PPP1R3A, PPP2R3A, PPP2R3C, PPP4C, PRDX1, PRDX2, PRKD1, PRL, PRORP, PRPF3, PRR12, PRRG2, PSMA4, PSMB10, PSPC1, PTGIS, PTK2B, PTPRF, PTPRU, RALGAPB, RASAL2, RASSF1, RBKS, REEP2, REXO1, RFTN2, RILPL2, RLBP1, RNASEH2C, RNF112, RPRD2, RPS19BP1, RTN4R, RXRG, SAMTOR, SCARF2, SDCCAG8, SELENOH, SEPTIN3, SEPTIN5, SEPTIN7, SERPING1, SF3B1, SFMBT1, SHANK2, SHISA8, SIPA1L1, SLC12A4, SLC22A5, SLC25A1, SLC25A3, SLC32A1, SLC35G2, SLC38A7, SLC39A8, SLC45A1, SLC4A10, SLC51A, SLC9B1, SMCO1, SMDT1, SMG6, SNORC, SNTB1, SNTB2, SPATA2L, SPATA31D1, SPATS2L, SPCS1, SPECC1, SPIN1, SPN, SRGAP3, SRRM4, SRSF12, ST3GAL3, ST8SIA3, STAB1, STAG1, STIMATE, STX1A, SUGP1, SYT1, SZT2, TAC3, TACR3, TAF13, TAF5, TANGO2, TDRD9, TEK, TEP1, THAP11, THOC7, TLCD3B, TM4SF19, TMCO6, TMTC1, TMX2, TNFRSF13C, TRIM8, TRMT2A, TRMT61A, TRPM1, TSNAXIP1, TSSK6, TYW5, UFD1, UFL1, UNC80, UQCC5, UTRN, VAMP7, VPS37A, VPS45, WBP1L, WBP2NL, WDR73, WDR82, ZC3H12B, ZNF74, ZNF804A, ZSCAN2, ZSCAN23, ZSCAN26, ZSCAN31

Column: 41525_2022_290_MOESM2_ESM.xlsx-All_data-Unnamed_25
Caption: were associated with schizophrenia by analysis of common, rare, and gene expression variation (Fig. **1**)  Supplementary Data 1
Genes (196): ACD, ADGRL2, AK9, AKAP9, APH1A, APP, ARFGEF3, ATP5F1A, ATP5MK, ATPAF2, ATXN2L, BDH1, BDH2, BRD2, BRINP2, C4A, CACNA1B, CACNA1C, CACNA1E, CACNA2D1, CACNB2, CAMK2B, CCDC90B, CCT7, CD46, CDC45, CDIP1, CDIPT, CEP170, CLDN5, CLTCL1, CLU, COA8, COP1, CYFIP2, CYP17A1, CYP26B1, DCLK3, DDHD2, DGCR8, DHX35, DLGAP1, DLGAP2, DNAJA3, DNAJC19, DOCK3, DPH1, DPP4, EFHD1, ERCC4, ERI1, ESR1, ESS2, EYS, FAN1, FGFR2, FOXO3, FURIN, GABBR2, GID4, GIGYF2, GLT8D1, GPHRB, GRIA1, GRM3, GRM8, HECW1, HLA-DMB, HSPA8, HSPA9, IK, ITIH4, KCNJ4, KCNQ1, KDM4A, KIAA1549L, KLC1, KLF13, KMT5A, L1CAM, LIN7C, LPAR2, MAD1L1, MADD, MAP7D1, MAPK1, MAPK3, MAPT, MAST1, MATN1, MAU2, MCHR1, MDK, MED15, MELTF, MRPL40, MRPS21, MRTFB, MSL2, MUCL3, NCBP2, NDUFA13, NDUFA6, NEDD4, NEMP1, NLGN4X, NLRC5, NMUR2, NPAS3, NRXN3, OTUD7A, P2RX6, PAGR1, PAM, PBRM1, PCGF6, PCP2, PCYT1A, PDS5B, PI4KA, PITPNM2, PKD1, PLCH2, PLCL2, PLEKHO1, PLXNA4, POLG, POLR3H, PPP4C, PRDX1, PRDX2, PRPF3, PSMA4, PSMB10, PTGIS, PTK2B, PTN, PTP4A1, RAPGEF2, REEP2, RIMBP3, RIMS1, RIT1, RNF112, RPRD2, RTL10, RTN4R, SAMTOR, SDCCAG8, SELENOH, SEMA3E, SEMA4C, SERPING1, SGSM2, SHKBP1, SLC25A3, SLC32A1, SLC39A8, SLC9B1, SMDT1, SMG6, SNTB2, SPCS1, SPECC1, SRA1, SREBF1, SREBF2, SZT2, TACR3, TAF13, TAOK2, TCF20, TCF4, TEK, TMX2, TRANK1, TRIM8, TRMT61A, TSSK2, TSSK6, TXNRD2, UBXN7, UFL1, VARS2, VPS45, VSIG2, WBP1L, WDR82, ZC3H12B, ZDHHC5, ZDHHC8, ZKSCAN3, ZNF225, ZSCAN2, ZSCAN23, ZSCAN31

Column: 41525_2022_290_MOESM2_ESM.xlsx-All_data-Unnamed_26
Caption: were associated with schizophrenia by analysis of common, rare, and gene expression variation (Fig. **1**)  Supplementary Data 1
Genes (73): ABLIM1, ACD, ADGRL2, AK9, ARFGEF3, ATP5F1A, ATXN2L, BNIP3L, CACNA1C, CACNA1S, CAMK2B, CCDC90B, CDIP1, CENPM, CEP170, CISD2, CLTCL1, CLU, CNOT1, DLGAP2, DPH1, ERGIC3, ESS2, ETF1, EYS, FURIN, GIGYF2, GNB1L, HIRA, HSPA8, HUWE1, ITIH4, JMJD1C, KCNQ1, KCTD13, KDM3B, KDM4A, KMT5A, KSR2, MAP7D1, MAPK1, MAPT, MED15, MSL2, NDUFA13, NEMP1, NPAS3, NT5C2, OTUD7A, PCNX1, PHF21A, PLXNA4, POLG, PRDX1, PRKD1, PTK2B, PTPRO, RAPGEF2, RERE, REXO1, RIMS1, SDCCAG8, SLC39A8, SNTB2, TCF4, TEK, TRPM1, TSSK2, VARS2, WASF1, ZDHHC2, ZDHHC8, ZKSCAN3

Column: 41525_2022_290_MOESM2_ESM.xlsx-All_data-Unnamed_27
Caption: were associated with schizophrenia by analysis of common, rare, and gene expression variation (Fig. **1**)  Supplementary Data 1
Genes (19): ADGRL2, AK9, ATXN2L, CACNA1C, CLU, CNOT1, ERGIC3, ESS2, EYS, GNB1L, HUWE1, KCTD13, KMT5A, PCNX1, SRGAP3, TAOK2, TMX2, TPP1, ZKSCAN3

Column: 41525_2022_290_MOESM2_ESM.xlsx-All_data-Unnamed_28
Caption: were associated with schizophrenia by analysis of common, rare, and gene expression variation (Fig. **1**)  Supplementary Data 1
Genes (5): ERGIC3, ESS2, EYS, MED15, SRGAP2

Column: 41525_2022_290_MOESM2_ESM.xlsx-All_data-Unnamed_55
Caption: were associated with schizophrenia by analysis of common, rare, and gene expression variation (Fig. **1**)  Supplementary Data 1
Genes (742): ABCB9, ABLIM1, ACD, ACO2, ACP6, ACTR1A, ACTR5, ACY1, ADAMTSL3, ADCY1, ADD2, ADGRL2, ADIPOR2, AIFM3, AK9, AKAP10, AKAP11, AKAP6, AKAP9, AKT3, ALDH1L2, ALDOA, ALMS1, AMBRA1, ANAPC7, ANK2, ANKK1, ANKRD44, ANKRD63, ANKS1B, ANP32E, AP3B2, APBB3, APH1A, APP, ARFGEF3, ARL3, ARL6IP4, ARPC3, ARVCF, AS3MT, ASPHD1, ATP1B1, ATP2A1, ATP2A2, ATP5F1A, ATP5MJ, ATP5MK, ATP9A, ATPAF2, ATXN2L, ATXN7, BAG4, BAG5, BAIAP2, BCL11B, BCL9, BDH1, BDH2, BNIP3L, BOLL, BORCS7, BRD2, BRINP2, BTBD18, BTG1, C11orf87, C12orf42, C16orf54, C16orf86, C1orf54, C22orf39, C2orf69, C3orf49, C4B, C6orf118, CA14, CA8, CACNA1B, CACNA1C, CACNA1E, CACNA1H, CACNA1I, CACNA1S, CACNA2D1, CACNA2D2, CACNA2D3, CACNA2D4, CACNB2, CACNB4, CALN1, CAMK2A, CAMK2B, CBR3, CCDC39, CCDC90B, CCT7, CD14, CD19, CD46, CDC25C, CDC45, CDH11, CDIP1, CDIPT, CDK2AP1, CDSN, CENPE, CENPM, CENPT, CEP170, CEP19, CHADL, CHD1L, CHRFAM7A, CHRM4, CHRNA3, CHRNA5, CHRNB4, CHST8, CIART, CILP2, CISD2, CKB, CLASP1, CLCN3, CLDN5, CLP1, CLTCL1, CLU, CNKSR2, CNNM2, CNOT1, CNTN4, COA8, COMT, COP1, COQ10B, CORO7, COXFA4L2, CPEB1, CPNE7, CR1L, CRIPT, CRKL, CSDC2, CSMD1, CTNNA1, CTNND1, CTNND2, CTRL, CUBN, CUL3, CXXC5, CYFIP1, CYFIP2, CYP17A1, CYP26B1, CYP2D6, DCLK3, DDHD2, DDX28, DGCR2, DGCR6L, DGCR8, DGKI, DGKZ, DHX35, DLG1, DLG2, DLGAP1, DLGAP2, DMD, DMTF1, DNAJA3, DNAJC19, DND1, DOC2A, DOCK3, DPEP2, DPEP3, DPH1, DPP4, DPYD, DRC3, DRD2, DRG2, DTNB, DUS2, DVL1, DYNLT2B, ECM1, EDC4, EFHD1, EGR1, EHHADH, ELAPOR2, ELOVL7, EMB, EMX1, ENDOG, ENKD1, EP300, EPHX2, EPS8, ERCC4, ERCC8, ERGIC3, ERI1, ESAM, ESR1, ESRP2, ESS2, ETF1, EYS, F2R, FAM53C, FAN1, FANCL, FBXL15, FBXO45, FCER1A, FES, FGFR2, FIMP1, FLRT2, FMO5, FOXN2, FOXO3, FRY, FTCDNL1, FURIN, FUT9, FXR1, FYN, GABBR2, GABRB3, GALNT10, GAPDH, GATAD2A, GDPD3, GFOD2, GFRA3, GID4, GIGYF2, GIT1, GJA5, GJA8, GLDN, GLT8D1, GLUD1, GLYCTK, GNB1L, GNB2, GNL3, GOLGA6L4, GOT2, GPD1L, GPHRB, GPM6A, GRAMD1B, GRAP, GRIA1, GRIA4, GRID1, GRID2, GRIK1, GRIN1, GRIN2A, GRIN2B, GRM3, GRM8, GSC2, GSDME, GSK3B, GSTO1, GSTO2, GTF2H4, HACE1, HAPLN4, HCN1, HECTD4, HECW1, HIRA, HIRIP3, HIVEP2, HLA-DMB, HOMER2, HPF1, HSPA8, HSPA9, HSPD1, HSPE1, HTR2B, HUWE1, HYAL3, HYKK, IGF2, IGSF22, IGSF9B, IK, IMMP2L, INA, INO80E, IQSEC2, IREB2, ITIH1, ITIH3, ITIH4, JARID2, JMJD1C, KCNB1, KCNG2, KCNJ13, KCNQ1, KCNQ5, KCNV1, KCTD13, KDM3B, KDM4A, KIAA1549L, KIF18A, KLC1, KLF13, KLHL22, KMT2E, KMT5A, KYNU, L1CAM, L3MBTL2, LAMA4, LAT, LCAT, LETM2, LIN28B, LIN7C, LPAR2, LRP1, LRRFIP2, LRRIQ3, LRRK2, LRRN3, LSM1, LUZP2, LZTR1, MAD1L1, MADD, MAGI2, MAIP1, MAN2A1, MAN2A2, MAP1B, MAP7D1, MAPK1, MAPK3, MAPT, MARK3, MARS2, MATN1, MAU2, MAZ, MBP, MCHR1, MDK, ME1, MED15, MED19, MED8, MEF2C, MELTF, MET, MGLL, MLH1, MMP16, MPDZ, MPHOSPH9, MRAP2, MRPL40, MRPS21, MRTFB, MSANTD2, MSI2, MSL2, MSRA, MTHFR, MTMR10, MTMR7, MTRFR, MUC6, MUCL3, MUSTN1, MVP, MYCBP2, MYO15A, MYO1A, MYO5A, MYO6, NAB2, NAGA, NBEA, NBPF10, NBPF11, NCAN, NCBP2, NCK1, NDRG4, NDUFA13, NDUFA2, NDUFA6, NDUFAF2, NEDD4, NEDD4L, NEK1, NEK4, NEMP1, NFATC2IP, NFATC3, NGEF, NIPAL3, NISCH, NLGN4X, NLRC5, NMB, NME5, NMNAT2, NMRAL1, NMUR2, NOS1, NOSIP, NOVA1, NPAS3, NRBF2, NRGN, NRN1L, NRROS, NRXN1, NRXN3, NSD3, NSUN6, NT5C2, NT5DC2, NUTF2, NXPH4, OGFOD2, OTOL1, OTUD7A, OTUD7B, P2RX6, PAGR1, PAK2, PAK6, PARD6A, PBRM1, PBX1, PBX4, PCCB, PCDHA1, PCDHA10, PCDHA13, PCDHA2, PCDHA3, PCDHA4, PCDHA5, PCDHA7, PCDHA8, PCDHAC2, PCDHB3, PCGF6, PCNX1, PCYT1A, PDCD11, PDGFRA, PDS5B, PHC2, PHETA2, PHF21A, PHF3, PHF7, PI4KA, PIAS2, PIGX, PIGZ, PIK3C2B, PITPNM2, PJA1, PLA2G15, PLCB2, PLCH2, PLCL1, PLCL2, PLEKHO1, PLXNA4, PODXL, POLG, POLL, POLR3H, PPM1M, PPP1R13B, PPP1R16B, PPP1R3A, PPP2R2A, PPP2R3A, PPP2R3C, PPP4C, PRDX1, PRDX2, PRKAB2, PRKD1, PRMT7, PRORP, PRPF3, PRR12, PRRG2, PRRT2, PSKH1, PSMA4, PSMB10, PSMD6, PSPC1, PTGIS, PTK2B, PTN, PTP4A1, PTPRF, PTPRU, PUS7, QPRT, R3HDM2, RAB22A, RABEP2, RAI1, RALGAPB, RANBP1, RANBP10, RANGAP1, RAPGEF2, RASAL2, RASSF1, RBKS, RCN3, REEP2, RERE, REXO1, RFTN2, RGS6, RILPL2, RIMBP3, RIMS1, RLBP1, RNASEH2C, RNF112, RNF168, RPH3A, RPRD2, RPS19BP1, RRAS, RTL10, RTN1, RTN4R, RXRG, RYR3, SAMTOR, SATB2, SBNO1, SCAF1, SCARF2, SDCCAG8, SELENOH, SEMA3E, SEMA4C, SENP5, SEPTIN10, SEPTIN3, SEPTIN5, SEPTIN7, SERPIND1, SERPING1, SEZ6L2, SF3B1, SFMBT1, SFXN2, SGSM2, SH2B1, SHANK1, SHANK2, SHISA8, SHKBP1, SHMT2, SIPA1L1, SLC12A4, SLC22A11, SLC22A5, SLC25A1, SLC25A3, SLC32A1, SLC35G2, SLC38A7, SLC39A8, SLC45A1, SLC4A10, SLC51A, SLC7A4, SLC7A6, SLC7A6OS, SLC9B1, SMCO1, SMDT1, SMG6, SNAP23, SNAP29, SNAP91, SNORC, SNTB1, SNTB2, SNX19, SPA17, SPATA2L, SPATA31D1, SPATS2L, SPCS1, SPECC1, SPN, SPNS1, SRA1, SREBF1, SREBF2, SRGAP3, SRPK2, SRR, SRRM4, ST3GAL3, ST8SIA3, STAB1, STAC3, STAG1, STAT6, STIMATE, STOX2, STX1A, STXBP1, SUCLA2, SUGP1, SULF2, SYNGAP1, SYNJ1, SYT1, SYT6, SZT2, TAC3, TACR3, TAF13, TAF5, TANC1, TANC2, TANGO2, TAOK2, TBC1D5, TBX1, TBX6, TCF20, TCF4, TDRD9, TEK, TEP1, TFRC, THAP11, THAP7, THOC7, TLCD3B, TLE1, TLE3, TLN2, TM4SF19, TM6SF2, TMCO6, TMEM219, TMEM81, TMTC1, TMX2, TNFRSF13C, TOM1L2, TRANK1, TRIM8, TRMT2A, TRMT61A, TRPM1, TSNARE1, TSNAXIP1, TSR1, TSSK2, TSSK6, TTC14, TUFM, TXNRD2, TYR, TYW5, UBXN7, UFD1, UFL1, UNC80, UQCC5, UTRN, VAMP7, VARS2, VPS13C, VPS37A, VPS45, VRK2, VSIG2, WASF1, WBP1L, WBP2NL, WDR53, WDR55, WDR73, WDR82, XPNPEP3, XRCC3, YPEL3, YPEL4, YWHAE, YWHAZ, ZC3H12B, ZC3H7B, ZDHHC19, ZDHHC2, ZDHHC5, ZDHHC8, ZFYVE21, ZKSCAN3, ZMAT2, ZNF408, ZNF536, ZNF600, ZNF74, ZNF804A, ZNF860, ZSCAN2, ZSCAN23, ZSCAN26, ZSCAN31, ZSWIM6
